Paper: PMC6114054
Gene lists read by software from the paper's tables and supplementary files (Rummagene). Names were converted to human gene symbols, whatever the organism studied; row order is not kept.

Column: 12866_2018_Article_1239.nxml--MLST
Caption: this study. Among them, type IV and V were found between all these strains. 74.3**2**  Molecular types of MRSA isolates from food in this studyIVST1ST5ST6ST7ST59ST88
Genes (5): CD82 DENND2B SDCBP ST6GALNAC4 ST7
